Paper: PMC8042294
Gene lists read by software from the paper's tables and supplementary files (Rummagene). Names were converted to human gene symbols, whatever the organism studied; row order is not kept.

Column: Data_Sheet_1.xlsx-Table_S4-Unnamed_2; Data_Sheet_1.xlsx-Table_S5-Unnamed_1
Caption: genomic positions of the miR-eQTL SNPs and their associated miRNA can be found in **Supplementary Table 1**  Click here for additional data file
Genes (29): ATP8A2 CARNS1 CCDC85B CDKN1A ETV7 GPR157 IGFBP5 KHNYN KLHL30 LEMD2 MAX METTL8 NIF3L1 NOP9 NUDT3 OVOL1 PFDN6 PLEKHB2 POMT2 PPP1CA PROX2 PRPF40A PTPRN RXRA SNX32 UCK1 UGGT1 WDR33 ZNF451
